Paper: PMC3108236
Gene lists read by software from the paper's tables and supplementary files (Rummagene). Names were converted to human gene symbols, whatever the organism studied; row order is not kept.

Column: 1753-6561-5-S4-S6.nxml--Gene_Start
Caption: with an encircled number and arrow correspond to those arcs labeled accordingly in Table **1**  Arc weight correlationGRB2FGFR2IL1R2FLNAFGFR4PLA2G12BMAP4K1MAPK3MAP2K1IP1MAPK6RPS6KA3TP53MAPK12PAK1RRAS2RPS6KA5YWHAZMAPK4RAP1B
Genes (15): MAPK1 TAB1 CASP7 PRKACB TRAF2 CASP9 MAPK6 SOS1 RASGRP4 IL1B MAPK8IP1 FGF1 MAPK12 MAPK4 DUSP4

Column: 1753-6561-5-S4-S6.nxml--Gene_End
Genes (19): TP53 YWHAZ FGFR4 RPS6KA5 RRAS2 MAPK6 FLNA PAK1 GRB2 MAPK12 RAP1B PLA2G12B MAP4K1 MAPK3 LAMTOR3 FGFR2 IL1R2 MAPK4 RPS6KA3
